Paper: PMC9226377
Source: Rummagene, which extracts columns of genes from supplementary tables. Genes are given as human symbols even where the study used another organism, and not in the table's order.

Column: fimmu-13-906889.nxml--Gene_name
Caption: USA. The primers of 10 selected hypoxia genes in this study are outlined in **Table 1**  The primers of 10 selected hypoxia genesForward PrimerGAPDHPGK1SLC2A5TPI1B4GALNT2TPST2FBP1KLF7SDC4PKP1
Genes (10): PKP1, TPI1, FBP1, TPST2, PGK1, SDC4, KLF7, GAPDH, B4GALNT2, SLC2A5
